Paper: PMC12432482
Source: Rummagene, which extracts columns of genes from supplementary tables. Genes are given as human symbols even where the study used another organism, and not in the table's order.

Column: GCC-64-e70068.nxml-TABLE_2-Unnamed_0
Genes (19): APC, ATM, BCOR, CDK4, COL2A1, IDH1, IDH2, KDR, LZTR1, MDM2, MED12, MET, MGA, NRAS, PTCH1, SETD2, SPEN, TERT, TP53
